Paper: PMC3039608
Gene lists read by software from the paper's tables and supplementary files (Rummagene). Names were converted to human gene symbols, whatever the organism studied; row order is not kept.

Column: 1471-2164-12-55-S2.XLS-S1-Associations
Caption: sets of associations between genes and diseases were obtained from the Genetic Association Database [**2**]  Additional file 2Main Features and Population Differentiation values in the selected 890 associations from the Global Set  Click here for file
Genes (401): A2M, ABCA1, ABCA4, ABCB1, ABCC2, ABCC8, ABCG5, ABCG8, ACE, ACSM3, ADAM33, ADD1, ADD2, ADH1B, ADIPOQ, ADIPOR1, ADIPOR2, ADRA2A, ADRB1, ADRB2, AGER, AGT, AGTR1, AHSG, AKT1, ALDH2, ALOX5, ALOX5AP, AMPD1, APBB1, APC, APEX1, APOA1, APOA5, APOB, APOC1, APP, ASPN, ATM, ATP7B, BACE1, BARD1, BCHE, BDKRB2, BDNF, BGLAP, BRAF, BRCA1, BRCA2, BTC, CALCR, CAPN10, CASR, CBS, CCK, CCKAR, CCL11, CCL2, CCL5, CCND1, CCR3, CD14, CD36, CD40, CDH1, CDKN2A, CDSN, CETP, CFH, CFTR, CHAT, CHEK2, CHRNA7, CIITA, CLOCK, CMA1, CNR1, CNTF, COL1A1, COL1A2, COMT, CRHR1, CRP, CST3, CTLA4, CTSD, CXCL12, CXCL8, CYBA, CYP11B2, CYP17A1, CYP19A1, CYP1A1, CYP1A2, CYP1B1, CYP2A6, CYP2B6, CYP2C19, CYP2C8, CYP2C9, CYP2D6, CYP3A4, CYP3A5, CYP46A1, CYP7A1, DAO, DAOA, DAZL, DBH, DEFB1, DIO2, DISC1, DLG5, DLST, DPYD, DRD2, DRD3, DRD4, DRD5, DTNBP1, EDN1, EGF, EGFR, ELAC2, ELN, ELP1, ENG, ENPP1, EPB42, EPHX1, ERBB2, ERCC1, ESR1, ESR2, F13A1, F2, F5, F7, FABP2, FBN1, FCGR2A, FCGR2B, FCGR3A, FCGR3B, FCRL3, FGA, FGB, FOXC2, FZD3, GABRA2, GABRA6, GABRB2, GABRG2, GAD2, GCGR, GCK, GDNF, GHRL, GJB2, GNAS, GNB3, GP1BA, GRIN1, GRIN2B, GRM3, GSK3B, GSTM1, GSTP1, GYS1, HBB, HFE, HLA-A, HLA-B, HLA-C, HLA-DPB1, HLA-DQA1, HLA-G, HMOX1, HNF1A, HNF4A, HNMT, HOXA1, HP, HTR1B, HTR2A, HTT, IAPP, ICAM1, IDE, IFNG, IFNGR1, IGF1, IGF2, IGFBP3, IL10, IL12B, IL12RB1, IL13, IL18, IL1A, IL1B, IL1RN, IL2, IL23R, IL3, IL4, IL4R, IL6, INS, INSL3, INSR, IRF1, IRF5, IRS1, IRS2, ITGA2, ITGB3, ITPA, JAK2, KCNE1, KCNH2, KCNN3, KCNQ1, KL, KLK3, KRAS, LDLR, LEP, LEPR, LGALS2, LIPC, LMNA, LPL, LRP1, LRP5, LRRK2, LTA, MAPT, MBL2, MBP, MC1R, MC3R, MC4R, MDM2, MEFV, MICA, MIF, MLH1, MME, MMP1, MMP2, MMP3, MMP9, MPO, MPZ, MS4A2, MSR1, MSX1, MTHFR, MTR, MTTP, MUTYH, MYCL, MYOC, NAT1, NAT2, NEUROD1, NEUROG3, NFKB1, NOD2, NOS1, NOS2, NOS3, NOTCH4, NPPA, NPY, NQO1, NR3C1, NR4A2, NRG1, NTF3, OGG1, OLR1, OPA1, OPRM1, OPTN, PADI4, PAX4, PCK1, PCSK9, PDE4D, PDX1, PGR, PINK1, PLA2G1B, PLAU, PLIN1, PLN, POLG, POMC, PON1, PON2, PPARA, PPARG, PPARGC1A, PPP1R3A, PRKCZ, PRKN, PRNP, PROC, PRODH, PRSS1, PSEN1, PSEN2, PTGDR, PTGIS, PTH, PTPN1, PTPN11, PTPN22, PTPRC, PYY, RAD51, RB1, REN, RET, RETN, RFC1, RGS4, RHO, RNASEL, RTN4, RUNX2, SCARB1, SCN1A, SCN5A, SCNN1B, SELE, SERPINA3, SERPINE1, SLC11A1, SLC22A4, SLC22A5, SLC25A12, SLC26A4, SLC6A3, SLC6A4, SLCO1B1, SNAP25, SNCA, SOD1, SOD2, SPINK1, SRD5A2, STAT6, SULT1A1, SUMO4, TAP2, TBX21, TBXA2R, TCF7L2, TF, TFPI, TG, TGFA, TGFB1, TH, THBD, TLR2, TLR4, TLR9, TNF, TNFRSF11B, TNFRSF1A, TNFRSF1B, TNNT2, TP53, TP73, TPH1, TPH2, TPMT, TSHR, TTR, UBQLN1, UCHL1, UCP1, UCP2, UCP3, UGT1A1, UGT2B7, UTS2, VDR, VEGFA, VKORC1, XPA, XPC, XRCC1, XRCC2, XRCC3, ZDHHC8, ZIC2

Column: 1471-2164-12-55-S2.XLS-S1-Unnamed_2
Genes (384): A2M, ABCA1, ABCA4, ABCB1, ABCC2, ABCC8, ABCG5, ABCG8, ACE, ACSM3, ADAM33, ADD1, ADD2, ADH1B, ADIPOQ, ADIPOR1, ADIPOR2, ADRA2A, ADRB1, ADRB2, AGER, AGT, AGTR1, AHSG, AKT1, ALDH2, ALOX5, ALOX5AP, AMPD1, APBB1, APC, APEX1, APOA5, APOB, APOC1, APP, ASPN, ATM, ATP7B, BACE1, BARD1, BCHE, BDKRB2, BDNF, BRAF, BRCA1, BRCA2, BTC, CALCR, CAPN10, CASR, CBS, CCK, CCKAR, CCL11, CCL2, CCND1, CCR3, CD14, CD36, CD40, CDH1, CDKN2A, CDSN, CETP, CFH, CFTR, CHAT, CHEK2, CHRNA7, CIITA, CLOCK, CMA1, CNR1, COL1A1, COL1A2, COMT, CRHR1, CRP, CST3, CTLA4, CTSD, CXCL12, CXCL8, CYBA, CYP11B2, CYP17A1, CYP19A1, CYP1A1, CYP1A2, CYP1B1, CYP2B6, CYP2C19, CYP2C8, CYP2C9, CYP2D6, CYP3A4, CYP3A5, CYP46A1, CYP7A1, DAO, DAOA, DAZL, DBH, DEFB1, DIO2, DISC1, DLG5, DLST, DPYD, DRD2, DRD3, DRD4, DRD5, DTNBP1, EDN1, EGF, EGFR, ELAC2, ELN, ELP1, ENG, ENPP1, EPB42, EPHX1, ERBB2, ERCC1, ESR1, ESR2, F13A1, F2, F5, F7, FABP2, FBN1, FCGR2A, FCGR2B, FCGR3A, FCGR3B, FCRL3, FGA, FGB, FOXC2, FZD3, GABRA2, GABRA6, GABRB2, GABRG2, GAD2, GCGR, GCK, GDNF, GHRL, GJB2, GNAS, GNB3, GP1BA, GRIN1, GRM3, GSK3B, GSTM1, GSTP1, GYS1, HFE, HLA-A, HLA-DQA1, HLA-G, HMOX1, HNF1A, HNF4A, HNMT, HOXA1, HTR1B, HTR2A, HTT, IAPP, ICAM1, IDE, IFNG, IFNGR1, IGF1, IGF2, IGFBP3, IL10, IL12B, IL12RB1, IL13, IL18, IL1A, IL1B, IL1RN, IL2, IL23R, IL3, IL4, IL4R, IL6, INS-IGF2, INSR, IRF1, IRF5, IRS1, IRS2, ITGA2, ITPA, JAK2, JAK3, KCNE1, KCNH2, KCNN3, KCNQ1, KL, KLK3, KRAS, LDLR, LEP, LEPR, LGALS2, LIPC, LMNA, LPL, LRP1, LRP5, LRRK2, MAPT, MBL2, MBP, MC3R, MC4R, MDM2, MEFV, MLH1, MME, MMP1, MMP2, MMP3, MMP9, MOK, MPO, MPZ, MS4A2, MSR1, MSX1, MTHFR, MTR, MTTP, MUTYH, MYCL, MYOC, NAT1, NAT2, NEUROD1, NEUROG3, NFKB1, NOD2, NOS1, NOS2, NOS3, NOTCH4, NPPA, NPY, NQO1, NR3C1, NR4A2, NRG1, NTF3, OGG1, OLR1, OPA1, OPRM1, OPTN, PADI4, PAFAH1B1, PAX4, PCK1, PCSK9, PDE4D, PDX1, PGR, PINK1, PLA2G1B, PLAU, PLIN1, PLN, PMF1, POLG, POMC, PON1, PON2, PPARA, PPARG, PPARGC1A, PPP1R3A, PRKCZ, PRKN, PRNP, PROC, PRODH, PSEN1, PSEN2, PTGDR, PTGIS, PTH, PTPN1, PTPN11, PTPN22, PTPRC, PYY, RAD51, RB1, REN, RET, RETN, RFC1, RGS4, RHO, RNASEL, RTN4, RUNX2, SCARB1, SCN1A, SCN5A, SCNN1B, SELE, SERPINA3, SERPINE1, SLC11A1, SLC22A4, SLC22A5, SLC25A12, SLC26A4, SLC6A3, SLC6A4, SLCO1B1, SNAP25, SNCA, SOD1, SPINK1, STAT6, SULT1A1, SUMO4, TAP2, TBX21, TBXA2R, TCF7L2, TF, TFPI, TG, TGFA, TGFB1, TH, THBD, TLR2, TLR4, TNFRSF11B, TNFRSF1A, TNFRSF1B, TNNT2, TP53, TP73, TPH1, TPH2, TPMT, TSHR, TTR, UBQLN1, UCHL1, UCP1, UCP2, UCP3, UGT1A6, UGT2B7, UTS2, VDR, VEGFA, VKORC1, XPA, XPC, XRCC1, XRCC2, XRCC3, ZDHHC8, ZFP91, ZIC2

Column: 1471-2164-12-55-S3.XLS-S2-Associations; 1471-2164-12-55-S7.XLS-Hoja1-GENE
Caption: sets of associations between genes and diseases were obtained from the Genetic Association Database [2**3**]  Additional file 3Main Features and Population Differentiation values in the selected 37 associations from the Continental Set  Click here for file
Genes (31): A2M, ACE, ADD1, ADRB2, AGT, APOE, CAPN10, CFH, CTLA4, CYP11B2, CYP2C9, DRD2, FCGR2A, GCK, HLA-B, HLA-DQB1, HLA-DRB1, HTR2A, IL13, IL4, IL4R, IRS1, LTC4S, MS4A2, NOS3, NRG1, PRKN, SERPINE1, SPINK1, TNF, VDR

Column: 1471-2164-12-55-S3.XLS-S2-Unnamed_2
Genes (29): A2M, ACE, ADD1, ADRB2, AGT, APOE, CAPN10, CFH, CTLA4, CYP11B2, CYP2C9, DRD2, FCGR2A, GCK, HLA-DQB1, HLA-DRB1, HTR2A, IL13, IL4, IL4R, IRS1, LTC4S, MS4A2, NOS3, NRG1, PRKN, SERPINE1, SPINK1, VDR

Column: 1471-2164-12-55-S9.XLS-Hoja1-Associations
Caption: the major one for 20.7% of SNPs from the high-replicability associations (compared to only 1**9**)  Additional file 9Main Features and summary of population-specific ancestrality status for the 890 associations from the Global Set  Click here for file
Genes (399): A2M, ABCA1, ABCA4, ABCB1, ABCC2, ABCC8, ABCG5, ABCG8, ACE, ACSM3, ADAM33, ADD1, ADD2, ADH1B, ADIPOQ, ADIPOR1, ADIPOR2, ADRA2A, ADRB1, ADRB2, AGER, AGT, AGTR1, AHSG, AKT1, ALDH2, ALOX5, ALOX5AP, AMPD1, APBB1, APC, APEX1, APOA1, APOA5, APOB, APOC1, APP, ASPN, ATM, ATP7B, BACE1, BARD1, BCHE, BDKRB2, BDNF, BGLAP, BRAF, BRCA1, BRCA2, BTC, CALCR, CAPN10, CASR, CBS, CCK, CCKAR, CCL11, CCL2, CCL5, CCND1, CCR3, CD14, CD36, CD40, CDH1, CDKN2A, CDSN, CETP, CFH, CFTR, CHAT, CHEK2, CHRNA7, CIITA, CLOCK, CMA1, CNR1, CNTF, COL1A1, COL1A2, COMT, CRHR1, CRP, CST3, CTLA4, CTSD, CXCL12, CXCL8, CYBA, CYP11B2, CYP17A1, CYP19A1, CYP1A1, CYP1A2, CYP1B1, CYP2A6, CYP2B6, CYP2C19, CYP2C8, CYP2C9, CYP2D6, CYP3A4, CYP3A5, CYP46A1, CYP7A1, DAO, DAOA, DAZL, DBH, DEFB1, DIO2, DISC1, DLG5, DLST, DPYD, DRD2, DRD3, DRD4, DRD5, DTNBP1, EDN1, EGF, EGFR, ELAC2, ELN, ELP1, ENG, ENPP1, EPB42, EPHX1, ERBB2, ERCC1, ESR1, ESR2, F13A1, F2, F5, F7, FABP2, FBN1, FCGR2A, FCGR2B, FCGR3A, FCGR3B, FCRL3, FGA, FGB, FZD3, GABRA2, GABRA6, GABRB2, GABRG2, GAD2, GCGR, GCK, GDNF, GHRL, GJB2, GNAS, GNB3, GP1BA, GRIN1, GRIN2B, GRM3, GSK3B, GSTM1, GSTP1, GYS1, HBB, HFE, HLA-A, HLA-B, HLA-C, HLA-DPB1, HLA-DQA1, HLA-G, HMOX1, HNF1A, HNF4A, HNMT, HOXA1, HP, HTR1B, HTR2A, HTT, IAPP, ICAM1, IDE, IFNG, IFNGR1, IGF1, IGF2, IGFBP3, IL10, IL12B, IL12RB1, IL13, IL18, IL1A, IL1B, IL1RN, IL2, IL23R, IL3, IL4, IL4R, IL6, INS, INSL3, INSR, IRF1, IRF5, IRS1, IRS2, ITGA2, ITGB3, ITPA, JAK2, KCNE1, KCNH2, KCNN3, KCNQ1, KL, KLK3, KRAS, LDLR, LEP, LEPR, LGALS2, LIPC, LMNA, LPL, LRP1, LRP5, LRRK2, MAPT, MBL2, MBP, MC1R, MC3R, MC4R, MDM2, MEFV, MICA, MIF, MLH1, MME, MMP1, MMP2, MMP3, MMP9, MPO, MPZ, MS4A2, MSR1, MSX1, MTHFR, MTR, MTTP, MUTYH, MYCL, MYOC, NAT1, NAT2, NEUROD1, NEUROG3, NFKB1, NOD2, NOS1, NOS2, NOS3, NOTCH4, NPPA, NPY, NQO1, NR3C1, NR4A2, NRG1, NTF3, OGG1, OLR1, OPA1, OPRM1, OPTN, PADI4, PAX4, PCK1, PCSK9, PDE4D, PDX1, PGR, PINK1, PLA2G1B, PLAU, PLIN1, PLN, POLG, POMC, PON1, PON2, PPARA, PPARG, PPARGC1A, PPP1R3A, PRKCZ, PRKN, PRNP, PROC, PRODH, PRSS1, PSEN1, PSEN2, PTGDR, PTGIS, PTH, PTPN1, PTPN11, PTPN22, PTPRC, PYY, RAD51, RB1, REN, RET, RETN, RFC1, RGS4, RHO, RNASEL, RTN4, RUNX2, SCARB1, SCN1A, SCN5A, SCNN1B, SELE, SERPINA3, SERPINE1, SLC11A1, SLC22A4, SLC22A5, SLC25A12, SLC26A4, SLC6A3, SLC6A4, SLCO1B1, SNAP25, SNCA, SOD1, SOD2, SPINK1, SRD5A2, STAT6, SULT1A1, SUMO4, TAP2, TBX21, TBXA2R, TCF7L2, TF, TFPI, TG, TGFA, TGFB1, TH, THBD, TLR2, TLR4, TLR9, TNF, TNFRSF11B, TNFRSF1A, TNFRSF1B, TNNT2, TP53, TP73, TPH1, TPH2, TPMT, TSHR, TTR, UBQLN1, UCHL1, UCP1, UCP2, UCP3, UGT1A1, UGT2B7, UTS2, VDR, VEGFA, VKORC1, XPA, XPC, XRCC1, XRCC2, XRCC3, ZDHHC8, ZIC2

Column: 1471-2164-12-55-S9.XLS-Hoja1-Unnamed_2
Genes (383): A2M, ABCA1, ABCA4, ABCB1, ABCC2, ABCC8, ABCG5, ABCG8, ACE, ACSM3, ADAM33, ADD1, ADD2, ADH1B, ADIPOQ, ADIPOR1, ADIPOR2, ADRA2A, ADRB1, ADRB2, AGER, AGT, AGTR1, AHSG, AKT1, ALDH2, ALOX5, ALOX5AP, AMPD1, APBB1, APC, APEX1, APOA5, APOB, APOC1, APP, ASPN, ATM, ATP7B, BACE1, BARD1, BCHE, BDKRB2, BDNF, BRAF, BRCA1, BRCA2, BTC, CALCR, CAPN10, CASR, CBS, CCK, CCKAR, CCL11, CCL2, CCND1, CCR3, CD14, CD36, CD40, CDH1, CDKN2A, CDSN, CETP, CFH, CFTR, CHAT, CHEK2, CHRNA7, CIITA, CLOCK, CMA1, CNR1, COL1A1, COL1A2, COMT, CRHR1, CRP, CST3, CTLA4, CTSD, CXCL12, CXCL8, CYBA, CYP11B2, CYP17A1, CYP19A1, CYP1A1, CYP1A2, CYP1B1, CYP2B6, CYP2C19, CYP2C8, CYP2C9, CYP2D6, CYP3A4, CYP3A5, CYP46A1, CYP7A1, DAO, DAOA, DAZL, DBH, DEFB1, DIO2, DISC1, DLG5, DLST, DPYD, DRD2, DRD3, DRD4, DRD5, DTNBP1, EDN1, EGF, EGFR, ELAC2, ELN, ELP1, ENG, ENPP1, EPB42, EPHX1, ERBB2, ERCC1, ESR1, ESR2, F13A1, F2, F5, F7, FABP2, FBN1, FCGR2A, FCGR2B, FCGR3A, FCGR3B, FCRL3, FGA, FGB, FZD3, GABRA2, GABRA6, GABRB2, GABRG2, GAD2, GCGR, GCK, GDNF, GHRL, GJB2, GNAS, GNB3, GP1BA, GRIN1, GRM3, GSK3B, GSTM1, GSTP1, GYS1, HFE, HLA-A, HLA-DQA1, HLA-G, HMOX1, HNF1A, HNF4A, HNMT, HOXA1, HTR1B, HTR2A, HTT, IAPP, ICAM1, IDE, IFNG, IFNGR1, IGF1, IGF2, IGFBP3, IL10, IL12B, IL12RB1, IL13, IL18, IL1A, IL1B, IL1RN, IL2, IL23R, IL3, IL4, IL4R, IL6, INS-IGF2, INSR, IRF1, IRF5, IRS1, IRS2, ITGA2, ITPA, JAK2, JAK3, KCNE1, KCNH2, KCNN3, KCNQ1, KL, KLK3, KRAS, LDLR, LEP, LEPR, LGALS2, LIPC, LMNA, LPL, LRP1, LRP5, LRRK2, MAPT, MBL2, MBP, MC3R, MC4R, MDM2, MEFV, MLH1, MME, MMP1, MMP2, MMP3, MMP9, MOK, MPO, MPZ, MS4A2, MSR1, MSX1, MTHFR, MTR, MTTP, MUTYH, MYCL, MYOC, NAT1, NAT2, NEUROD1, NEUROG3, NFKB1, NOD2, NOS1, NOS2, NOS3, NOTCH4, NPPA, NPY, NQO1, NR3C1, NR4A2, NRG1, NTF3, OGG1, OLR1, OPA1, OPRM1, OPTN, PADI4, PAFAH1B1, PAX4, PCK1, PCSK9, PDE4D, PDX1, PGR, PINK1, PLA2G1B, PLAU, PLIN1, PLN, PMF1, POLG, POMC, PON1, PON2, PPARA, PPARG, PPARGC1A, PPP1R3A, PRKCZ, PRKN, PRNP, PROC, PRODH, PSEN1, PSEN2, PTGDR, PTGIS, PTH, PTPN1, PTPN11, PTPN22, PTPRC, PYY, RAD51, RB1, REN, RET, RETN, RFC1, RGS4, RHO, RNASEL, RTN4, RUNX2, SCARB1, SCN1A, SCN5A, SCNN1B, SELE, SERPINA3, SERPINE1, SLC11A1, SLC22A4, SLC22A5, SLC25A12, SLC26A4, SLC6A3, SLC6A4, SLCO1B1, SNAP25, SNCA, SOD1, SPINK1, STAT6, SULT1A1, SUMO4, TAP2, TBX21, TBXA2R, TCF7L2, TF, TFPI, TG, TGFA, TGFB1, TH, THBD, TLR2, TLR4, TNFRSF11B, TNFRSF1A, TNFRSF1B, TNNT2, TP53, TP73, TPH1, TPH2, TPMT, TSHR, TTR, UBQLN1, UCHL1, UCP1, UCP2, UCP3, UGT1A6, UGT2B7, UTS2, VDR, VEGFA, VKORC1, XPA, XPC, XRCC1, XRCC2, XRCC3, ZDHHC8, ZFP91, ZIC2

Column: 1471-2164-12-55-S8.XLS-Hoja1-Associations
Caption: SNPs that where associated in these studies where available for FST analysis (Additional File **8**)  Additional file 8Main Features and Population Differentiation values in the 54 SNP markers from the selected 37 associations from the Continental Set  Click here for file
Genes (27): A2M, ACE, ADD1, ADRB2, AGT, APOE, CAPN10, CFH, CTLA4, CYP11B2, DRD2, FCGR2A, GCK, HTR2A, IL13, IL4, IL4R, IRS1, LTC4S, MS4A2, NOS3, NRG1, PRKN, SERPINE1, SPINK1, TNF, VDR
